Paper: PMC10288522 (part 1 of 2)
Gene lists read by software from the paper's tables and supplementary files (Rummagene). Names were converted to human gene symbols, whatever the organism studied; row order is not kept.

Column: fmed-10-1108358.pdf-2-500_kb
Genes (17): ANGPTL7, CAPN14, CLIC4, CNRIP1, CYP27A1, EHD3, GALNT14, GCC2, HOXD9, MAP3K20, MEMO1, PLEK, PRRX1, RUNX3, SRD5A2, TRABD2B, ZFP36L2

Column: fmed-10-1108358.pdf-2-50_kb
Genes (5): CYP27A1, HOXD9, MEMO1, RUNX3, SRD5A2

Column: fmed-10-1108358.pdf-3-500_kb
Genes (14): AUTS2, CENPW, CYP27A1, DKK2, EBF1, FGF5, FOXL2, FOXL2NB, IGSF10, IRF4, PREP, RNF145, TWIST1, TWIST2

Column: fmed-10-1108358.pdf-3-50_kb
Genes (9): CENPW, CYP27A1, DKK2, EBF1, FGF5, FOXL2, FOXL2NB, IRF4, TWIST2

Column: fmed-10-1108358.pdf-3-Unnamed_0
Genes (6): CENPW, DKK2, EBF1, FGF5, FOXL2NB, IRF4

Column: fmed-10-1108358.pdf-4-Mapped_genes
Genes (10): AKAP1, ALX4, ARL17B, FAM53B, FAR2, HOXC12, KANSL1, LRMDA, MAPT, SSPN

Column: fmed-10-1108358.pdf-4-500_kb
Genes (13): ACCS, CD82, CRHR1, FZD10, KCNMA1, LHPP, MAP3K12, MSI2, NFE2, PAX1, STH, TMTC1, WNT3

Column: fmed-10-1108358.pdf-7-Topological_algorithms
Genes (21): ADAMTS7, CFP, EGR1, HLA-A, HLA-E, HLA-F, HLA-G, IFITM1, IFITM2, IFITM3, IRF1, IRF4, IRF8, IRF9, ISG15, MCC, OAS1, POFUT2, PSMB8, SPON1, THSD4

Column: fmed-10-1108358.pdf-7-Centralities
Genes (20): CCNA2, CCNB1, CDK1, CTNNB1, FGR, HCK, HLA-A, HLA-DRB1, HLA-E, HLA-F, IRF4, LCK, LCP2, LYN, NRAS, PSMB8, PTPN6, STAT3, STAT5A, VAV1

Column: fmed-10-1108358.pdf-7-Unnamed_0
Genes (20): ADAMTS1, ADAMTS10, ADAMTS17, ADAMTS7, CFP, EGR1, HLA-G, IFITM1, IFITM2, IFITM3, IRF1, IRF8, IRF9, ISG15, OAS1, POFUT2, SPON1, THBS1, THBS2, THSD4

Column: fmed-10-1108358.pdf-7-Unnamed_1
Genes (20): B2M, CCNB1, CDK1, CTNNB1, EGF, HLA-A, HLA-DRB1, HLA-E, HLA-F, IRF4, ITGAM, LCK, LYN, NRAS, PSMB8, PTPN6, PTPRC, STAT3, STAT5A, VAV1

Column: fmed-10-1108358.pdf-7-Unnamed_2
Genes (20): ACSL1, COL4A4, CTNNB1, EGF, ENPP1, H2AX, HGF, HIF1A, ITGAM, LYN, NRAS, PKLR, PPARA, PPARG, QPRT, RACK1, SDC1, STAT3, THBS1, TNF

Column: fmed-10-1108358.pdf-7-Unnamed_3
Genes (20): AR, CTNNB1, CXCL12, EGF, ESR1, HCK, HGF, HIF1A, HLA-A, ITGAM, LCK, LYN, NRAS, PDGFRB, PTPN6, PTPRJ, SFN, STAT3, STAT5A, VAV1

Column: fmed-10-1108358.pdf-8-Topological_algorithms
Genes (16): BTK, CD3E, HLA-DMB, HLA-DOA, HLA-DPA1, HLA-DPB1, HLA-DQA1, HLA-DRB1, HLA-DRB3, HLA-DRB4, LCK, LCP2, LYN, MCC, VAV1, ZAP70

Column: fmed-10-1108358.pdf-8-Centralities
Genes (20): BTK, CD3E, CTNNB1, EGF, GNAI3, HCK, HLA-DRB1, ITGB7, LCK, LCP2, LYN, NRAS, PDGFRB, PIK3CD, PTPN6, RAC2, SPI1, STAT3, STAT5A, VAV1

Column: fmed-10-1108358.pdf-8-Unnamed_0
Genes (20): C1R, C1S, C2, CD74, CDH23, CELSR1, CIITA, DCHS1, HLA-DOA, KIF26A, KIF4A, LAT2, LCP1, PCDH11Y, PCDH7, PCDH8, PCDHB4, SGO1, SKA2, ZWINT

Column: fmed-10-1108358.pdf-8-Unnamed_1
Genes (20): BTK, CTNNB1, EGF, ESR1, GNAI3, HCK, ITGAM, ITGB7, LCK, LCP2, LYN, NRAS, PDGFRB, PIK3CD, PTPN6, RAC2, SPI1, STAT3, STAT5A, VAV1

Column: fmed-10-1108358.pdf-8-Unnamed_2
Genes (20): AR, CTNNB1, EGR1, ESR1, GATA2, GNAI3, HIF1A, ITGAM, ITGB7, LCK, LYN, NRAS, PIK3CD, PTPN6, RAC2, SPI1, STAT3, STAT5A, TGFBR2, TNF

Column: fmed-10-1108358.pdf-8-Unnamed_3
Genes (20): AR, BTK, CRKL, CTNNB1, EGF, EGR1, ESR1, GNAI3, HCK, HIF1A, LCK, LYN, NRAS, PDGFRB, PIK3CD, PTPN6, SPI1, STAT3, STAT5A, VAV1

Column: fmed-10-1108358.pdf-9-Gene_symbol
Genes (25): BTK, CTNNB1, EGF, ESR1, GNAI3, HCK, HLA-A, HLA-E, HLA-F, IRF4, ITGAM, ITGB7, LCK, LCP2, LYN, NRAS, PDGFRB, PIK3CD, PSMB8, PTPN6, RAC2, SPI1, STAT3, STAT5A, VAV1

Column: Data_Sheet_2.xlsx-6_DEG_list-Unnamed_5
Caption: a threshold cut off of value log2FC > | 1| and q-value < 0.05 (**Supplementary II-6**)  Click here for additional data file
Genes (1150): A2M, AACS, ABCA1, ABCA2, ABCA3, ABCA8, ABCB1, ABCC2, ABCC3, ABCC9, ABCD3, ABCG1, ABHD12B, ABHD14A, ABHD14B, ACAD8, ACADSB, ACAP1, ACCS, ACER1, ACKR1, ACOX2, ACR, ACSBG1, ACSL1, ACSL5, ACY1, ADAM22, ADAM28, ADAM33, ADAM8, ADAMTS10, ADAMTS17, ADCK1, ADCY1, ADCY4, ADCY7, ADGRA2, ADGRB3, ADGRE2, ADGRL4, ADHFE1, ADRA2C, AEBP1, AFF3, AGA, AGPAT4, AHR, AHRR, AHSP, AIF1, AKNA, AKR1A1, AKR1C3, ALDH1A1, ALDH3B2, ALDH5A1, ALOX15B, ALOX5, AMPH, AMY1C, ANGPTL5, ANK1, ANKEF1, ANKRD35, ANKRD44, ANO7, ANXA2R, AOX1, APLN, APOBEC3G, APOBR, APOL1, APOL6, AQP4, AR, ARHGAP15, ARHGAP25, ARHGAP30, ARHGAP31, ARHGAP4, ARHGAP45, ARHGAP9, ARHGDIB, ASGR1, ASGR2, ASIP, ASPH, ATF5, ATP10A, ATP1B2, ATP5F1A, ATRN, ATXN7L1, AUTS2, AWAT1, AZGP1, B2M, B3GALT2, BAHCC1, BAIAP3, BATF, BATF3, BBC3, BCHE, BCKDHB, BCL11B, BCL6, BEST1, BLVRA, BMERB1, BTK, C10orf105, C11orf21, C11orf52, C16orf86, C16orf89, C19orf33, C19orf38, C1QTNF6, C1R, C1S, C1orf162, C1orf21, C1orf53, C1orf54, C2, C3orf70, C3orf80, C7, CA14, CACNA1G, CACNA2D2, CACNB1, CACNB2, CAMK2B, CAPN11, CARD10, CARD8, CARD9, CATSPERZ, CBFA2T3, CBLN3, CCBE1, CCDC149, CCDC170, CCDC178, CCDC180, CCDC57, CCDC80, CCDC86, CCDC88B, CCL13, CCN5, CCNG1, CCNI, CCR2, CCT6B, CD14, CD163, CD163L1, CD1A, CD1B, CD1C, CD1E, CD200R1, CD209, CD248, CD27, CD28, CD33, CD37, CD3E, CD40, CD48, CD52, CD53, CD63, CD68, CD69, CD72, CD74, CD79B, CD84, CD99, CDC25B, CDH23, CDH6, CDKN1C, CELF2, CEP72, CES3, CFAP92, CFB, CFH, CFI, CFP, CGREF1, CHADL, CHCHD10, CHGA, CHRD, CHRNA7, CIB1, CIITA, CIRBP, CKB, CKMT1A, CLCN7, CLDN20, CLEC10A, CLEC12B, CLEC2D, CLEC4A, CLIC2, CLIP2, CLIP3, CLMB, CLSTN3, CLTCL1, CMTM1, CNKSR1, CNRIP1, CNTN3, COL13A1, COL15A1, COL1A1, COL1A2, COL23A1, COL24A1, COL3A1, COL4A4, COL5A1, COL6A1, COL6A2, COL6A3, CORIN, CORO1A, CORO2B, CORO7, COTL1, COX5B, CPA3, CPVL, CPXM1, CPZ, CRABP1, CRAT, CRISPLD2, CRYM, CS, CSF1R, CSF2RA, CSRP2, CST3, CTHRC1, CTNNBIP1, CTSA, CTSG, CTSH, CTSK, CTSW, CUX2, CXCL10, CXCL12, CXCR3, CXorf65, CYB561A3, CYB561D2, CYB5A, CYB5R3, CYBRD1, CYP27A1, CYP2R1, CYP4F2, CYP4F22, CYP4F3, CYP4F8, CYSRT1, CYTH4, CYTIP, DAAM2, DACT3, DCAF1, DCANP1, DCHS1, DCN, DCT, DCTD, DCXR, DDB2, DDIT4L, DEGS2, DENND1C, DENND3, DENND5B, DGAT2, DGAT2L6, DGCR6L, DHCR7, DIPK1B, DISC1, DKK2, DLK2, DLX6, DMKN, DNAH8, DNAJB5, DOCK10, DOCK2, DOCK9, DOK1, DOK2, DPP7, DPT, DPYSL3, DRAM1, DUOX1, DUOXA1, EBF1, ECHDC2, ECI1, ECM1, EEF1A1, EEF2, EFCC1, EGFL7, EGLN3, EI24, EIF4H, ELFN2, ELMO1, ELN, ELOVL1, ELOVL5, EMB, EMID1, EMILIN1, ENG, ENHO, ENPP1, ENPP3, EPB41L3, ERCC1, ERN2, ESR1, ESRRA, EXOC3L4, F10, F13A1, F7, FABP3, FADS2, FADS6, FAHD1, FAM107A, FAM171A1, FAM180B, FAM181B, FAM20A, FAM78B, FASN, FAT4, FAXDC2, FBLN1, FBLN2, FBLN5, FCER1A, FCGBP, FCGR2A, FCGRT, FCN1, FCRLA, FDFT1, FERMT3, FEZ1, FGD2, FGD3, FGD5, FGFBP3, FGR, FHIP2A, FHOD1, FILIP1, FKBP11, FKBP7, FLI1, FLNC, FLT3, FLT3LG, FMNL1, FMOD, FNDC5, FOXL2, FOXL2NB, FPGS, FPR3, FREM1, FST, FSTL1, FTL, FUCA1, FUOM, FXYD1, FXYD5, GAA, GADD45G, GAL, GALC, GALNT16, GATA2, GDA, GFI1, GGT5, GGT6, GGTA1, GIMAP2, GIMAP4, GIMAP7, GJD3, GK5, GLDC, GLIPR1, GLIPR2, GLRX, GLYCTK, GMFG, GNPAT, GP1BB, GPLD1, GPR143, GPR160, GPR18, GPR183, GPR68, GPSM3, GPT, GPX1, GPX2, GRN, GSTK1, GUSB, H3-3B, HAAO, HACL1, HBZ, HCK, HCLS1, HCST, HDC, HEY2, HGF, HHATL, HIBADH, HILPDA, HLA-A, HLA-DMA, HLA-DMB, HLA-DOA, HLA-DPA1, HLA-DPB1, HLA-DQA1, HLA-DRB1, HLA-DRB3, HLA-DRB4, HLA-E, HLA-F, HLA-G, HOXD1, HOXD9, HRC, HS3ST2, HSD11B1, HSD17B11, HSH2D, HSPG2, HYCC1, HYKK, ICAM1, ICAM2, ICAM3, ICAM4, IFFO1, IFI30, IFITM1, IFITM2, IFITM3, IGDCC4, IGFBP4, IGSF10, IGSF22, IKZF1, IL10RA, IL11RA, IL13RA1, IL15, IL15RA, IL16, IL17RC, IL18R1, IL1R1, IL27RA, IL2RB, IL2RG, IL32, IL3RA, IL4I1, IMPA2, IRAK3, IRF1, IRF4, IRF8, IRX6, ISG15, ISLR, ISOC2, ITGA7, ITGAL, ITGAM, ITGAX, ITGB7, ITIH4, ITIH5, ITM2C, ITPKA, ITPR1, IYD, IZUMO4, JAK3, JAML, JCAD, JCHAIN, KANK2, KAZALD1, KBTBD11, KCNA3, KCND3, KCNIP3, KCNJ18, KCNJ8, KCNMA1, KCNN2, KCP, KCTD12, KDR, KIAA1549L, KIAA2013, KIF17, KIF1A, KIF21B, KIT, KLHL6, KLK11, KLK8, KPRP, KRT15, KRT2, L1CAM, LAMA4, LAMB1, LAMB2, LAMC1, LAPTM5, LAT2, LATS2, LCE2A, LCE2B, LCE2C, LCE2D, LCE3B, LCE4A, LCK, LCP1, LCP2, LDB2, LDHD, LDLRAD2, LGALS9, LGALS9C, LGI3, LGI4, LGR6, LHPP, LIFR, LILRA4, LILRB2, LILRB3, LIMD2, LONRF3, LOX, LPXN, LRFN4, LRP1, LRRC17, LRRC25, LRRC8C, LSAMP, LSP1, LST1, LY6E, LY6G5B, LY75, LYL1, LYN, LYNX1, MAGEA11, MAGEL2, MAL2, MAML3, MAN2A2, MAN2B1, MAOB, MAP3K12, MAP3K8, MAP4K1, MAPDA, MAPK8IP2, MAPT, MCOLN3, ME3, MECR, MEI1, MEOX1, MFAP4, MFNG, MFSD12, MGAT1, MGAT3, MGST3, MICA, MICALL2, MICB, MICOS10-NBL1, MILR1, MISO1, MMP19, MMP23B, MN1, MNDA, MOCS1, MOGAT1, MOXD1, MPC2, MPEG1, MPPED1, MR1, MRC1, MRGPRF, MS4A2, MSRB1, MST1R, MT-ATP8, MT-CO3, MT-ND1, MT-ND2, MT-ND4, MVB12B, MVK, MXRA8, MYBPC3, MYL3, MYLK, MYO15B, MYO1F, MYO1G, MYOM1, MYOZ3, NAGLU, NAGPA, NAPSA, NAV3, NCCRP1, NCF1, NCF2, NCF4, NCKAP1L, NDUFB9, NDUFC2, NEUROD2, NFATC4, NFE2, NGEF, NHSL3, NICOL1, NID2, NINJ2, NLGN1, NLRP1, NLRP3, NME5, NMT2, NMUR1, NOP53, NPFFR2, NPIPB15, NPY, NR1H3, NR2F1, NRG4, NRTN, NRXN2, NSUN7, NTAN1, NTNG2, NXPE3, OAS1, OGN, OLFM1, OLFML1, OLFML2A, OLFML3, OLIG1, OLIG3, OPLAH, OS9, OSBP, OSBP2, OSR1, OSR2, OTUD7A, OTULINL, OVGP1, OXA1L, OXER1, P2RX1, P2RX4, P2RX7, P2RY13, P2RY14, P3H1, P3H3, PACSIN1, PAGE2, PAGE2B, PAM, PARP9, PARVG, PATL2, PAX1, PAX3, PBX1, PCBD1, PCDHB4, PCK2, PCOLCE, PCP4L1, PCSK2, PDE1A, PDE1B, PDE4A, PDE6A, PDE8B, PDGFRA, PDGFRB, PDHA1, PDIA5, PDXK, PDZD2, PEAR1, PEBP1, PEBP4, PECAM1, PFKP, PGD, PGM1, PGRMC1, PHLDA1, PHOSPHO2, PHYH, PI16, PIDD1, PIK3CD, PIK3CG, PIM2, PITX1, PITX2, PKD1L2, PKLR, PKN1, PLA2G3, PLA2G4C, PLA2G4E, PLAUR, PLCB2, PLEK, PLEKHH2, PLEKHO1, PLEKHO2, PLIN3, PLK5, PLOD3, PLP1, PLPP3, PLPPR2, PLTP, PLVAP, PMFBP1, PML, PMVK, PNMA5, PNMA8B, PNPLA3, PODN, POFUT2, POR, POU2AF1, POU2AF3, POU2F3, PPARA, PPARG, PPARGC1A, PPARGC1B, PPFIA4, PPM1M, PPP1R12B, PRAM1, PRCP, PREX1, PRKD1, PRODH, PRR20B, PRRX1, PRRX2, PRTFDC1, PRXL2A, PSAP, PSAPL1, PSMB10, PSMB8, PSMB9, PTAFR, PTGDS, PTGFR, PTGIR, PTGIS, PTGS1, PTH1R, PTN, PTP4A3, PTPN6, PTPN7, PTPRC, PTPRCAP, PTPRJ, PTPRM, PTPRO, PXMP4, PYGM, QPRT, RAB20, RAB26, RAB29, RAB33A, RAB37, RAB3IL1, RAB42, RAB44, RAC2, RACK1, RASA3, RASAL3, RASGRP1, RASGRP2, RASL11A, RASL12, RBM3, RBM38, RBM44, RBM47, RBMY1B, RBP5, RCAN2, RCBTB1, RCL1, RCN3, REEP6, RELB, REM1, RETSAT, RFX8, RGN, RGS10, RGS18, RGS22, RHEX, RHOH, RHOJ, RIIAD1, RILP, RILPL2, RIN3, RIPOR2, RNASE6, RNASE7, RNF125, RNF41, RPGRIP1, RPL28, RPP30, RPS2, RPS6KA1, RTN4, RUNX1T1, RUNX3, S100A4, S1PR4, SAMM50, SAMSN1, SASH3, SCAMP5, SCAP, SCARA3, SCARF1, SCARF2, SCN7A, SDCBP2, SDHA, SEC14L4, SELENOM, SELENOS, SELP, SELPLG, SEMA3B, SEPTIN1, SEPTIN5, SEPTIN6, SERPINE2, SERPINF1, SERPINF2, SERPING1, SERPINH1, SETD7, SFMBT2, SFRP2, SFTPC, SFXN3, SFXN4, SGCD, SGSH, SH2B3, SH2D1A, SH3KBP1, SHANK3, SHC2, SHC3, SHISAL1, SIDT2, SIGIRR, SIT1, SLA, SLAMF1, SLAMF8, SLC15A3, SLC16A2, SLC16A3, SLC1A2, SLC25A34, SLC25A6, SLC26A3, SLC26A6, SLC27A2, SLC2A10, SLC2A3, SLC2A6, SLC30A2, SLC35A2, SLC3A1, SLC43A1, SLC45A4, SLC4A5, SLC50A1, SLC51A, SLC52A1, SLC6A4, SLC8B1, SLC9A8, SLC9B2, SLFN11, SLIT3, SLITRK4, SMARCD3, SMOC2, SMTNL1, SNAI3, SNED1, SNX20, SNX5, SNX8, SOBP, SORCS1, SORCS3, SOWAHD, SOX7, SP5, SPARC, SPATA6L, SPI1, SPNS3, SPON1, SPTBN1, SPTSSA, SRCIN1, SRD5A2, SREBF1, SRGN, ST3GAL1, ST3GAL5, ST6GAL2, ST6GALNAC4, STAB1, STAG3, STAT3, STAT5A, STEAP3, STH, STK10, STMN2, STOM, STXBP5L, SUN1, SVEP1, SYPL2, TAFA2, TAGAP, TAMALIN, TANC1, TAP1, TAPBP, TBC1D10C, TBC1D2B, TBX18, TCEA3, TCIRG1, TECR, TEX264, TFEB, TGFBI, TGFBR2, TGFBR3, TGM5, THBS4, THEM4, THEM5, TIFAB, TIGIT, TIMD4, TIMP1, TIMP2, TJP3, TKT, TLR1, TLR2, TMBIM6, TMC8, TMEM135, TMEM205, TMEM229B, TMEM253, TMEM254, TMEM255B, TMEM38A, TMEM52, TMEM86A, TMEM89, TMEM8B, TMEM94, TMOD1, TMPRSS5, TNF, TNFAIP2, TNFRSF10B, TNFRSF1B, TNFRSF4, TNFRSF6B, TNFSF13B, TOR4A, TOX, TP73, TPSAB1, TPSD1, TRAF3IP3, TRAT1, TREM2, TREX1, TRIB2, TRIM14, TRIM22, TRIM7, TRPC4AP, TRPM2, TRPV2, TSPAN32, TSPOAP1, TTYH2, TWIST1, TWIST2, TYROBP, UAP1L1, UBA7, UBD, UGT1A6, UGT1A8, UNC93B1, UNKL, VASH2, VAV1, VCAM1, VEGFD, VENTX, VGLL3, VIM, VOPP1, VSIG10, VSTM4, VWA5A, VWCE, VWF, VXN, WDFY4, WDR45, WDR81, WDR91, WFDC5, WIPF1, WNK2, WNT16, WNT3A, WNT4, XBP1, ZAP70, ZBED3, ZBTB47, ZCCHC24, ZDHHC14, ZDHHC9, ZEB1, ZEB2, ZFP36L2, ZFYVE28, ZIC4, ZNF366, ZNF385D, ZNF469, ZNF521, ZNF541, ZNF629, ZNF662, ZNF726, ZNFX1, ZP1

Column: Data_Sheet_2.xlsx-6_DEG_list-Unnamed_8
Caption: a threshold cut off of value log2FC > | 1| and q-value < 0.05 (**Supplementary II-6**)  Click here for additional data file
Genes (1155): A2M, AACS, ABCA1, ABCA2, ABCA3, ABCA8, ABCB1, ABCC2, ABCC3, ABCC9, ABCD3, ABCG1, ABHD12B, ABHD14A, ABHD14B, ACAD8, ACADSB, ACAP1, ACCS, ACER1, ACKR1, ACOX2, ACR, ACSBG1, ACSL1, ACSL5, ACY1, ADAM22, ADAM28, ADAM33, ADAM8, ADAMTS10, ADAMTS17, ADCK1, ADCY1, ADCY4, ADCY7, ADGRA2, ADGRB3, ADGRE2, ADGRL4, ADHFE1, ADRA2C, AEBP1, AFF3, AGA, AGPAT4, AHR, AHRR, AHSP, AIF1, AKNA, AKR1A1, AKR1C3, ALDH1A1, ALDH3B2, ALDH5A1, ALOX15B, ALOX5, AMPH, AMY1C, ANGPTL5, ANK1, ANKEF1, ANKRD35, ANKRD44, ANO7, ANXA2R, AOX1, APLN, APOBEC3G, APOBR, APOL1, APOL6, AQP4, AR, ARHGAP15, ARHGAP25, ARHGAP30, ARHGAP31, ARHGAP4, ARHGAP45, ARHGAP9, ARHGDIB, ASGR1, ASGR2, ASIP, ASPH, ATF5, ATP10A, ATP1B2, ATP5F1A, ATRN, ATXN7L1, AUTS2, AWAT1, AZGP1, AZIN2, B2M, B3GALT2, BAHCC1, BAIAP3, BATF, BATF3, BBC3, BCHE, BCKDHB, BCL11B, BCL6, BEST1, BLVRA, BMERB1, BTK, C10orf105, C11orf21, C11orf52, C16orf86, C16orf89, C19orf33, C19orf38, C1QTNF6, C1R, C1S, C1orf162, C1orf21, C1orf53, C1orf54, C2, C3orf70, C3orf80, C7, CA14, CACNA1G, CACNA2D2, CACNB1, CACNB2, CAMK2B, CAPN11, CARD10, CARD8, CARD9, CATSPERZ, CBFA2T3, CBLN3, CCBE1, CCDC149, CCDC170, CCDC178, CCDC180, CCDC57, CCDC80, CCDC86, CCDC88B, CCL13, CCN5, CCNG1, CCNI, CCR2, CCT6B, CD14, CD163, CD163L1, CD1A, CD1B, CD1C, CD1E, CD200R1, CD209, CD248, CD27, CD28, CD33, CD37, CD3E, CD40, CD48, CD52, CD53, CD63, CD68, CD69, CD72, CD74, CD79B, CD84, CD99, CDC25B, CDH23, CDH6, CDKN1C, CELF2, CEP72, CES3, CFAP92, CFB, CFH, CFI, CFP, CGREF1, CHADL, CHCHD10, CHGA, CHRD, CHRNA7, CIB1, CIITA, CIRBP, CKB, CKMT1A, CLCN7, CLDN20, CLEC10A, CLEC12B, CLEC2D, CLEC4A, CLIC2, CLIP2, CLIP3, CLMB, CLSTN3, CLTCL1, CMTM1, CNKSR1, CNRIP1, CNTN3, COL13A1, COL15A1, COL1A1, COL1A2, COL23A1, COL24A1, COL3A1, COL4A4, COL5A1, COL6A1, COL6A2, COL6A3, CORIN, CORO1A, CORO2B, CORO7, COTL1, COX5B, CPA3, CPVL, CPXM1, CPZ, CRABP1, CRAT, CRISPLD2, CRYM, CS, CSF1R, CSF2RA, CSRP2, CST3, CTHRC1, CTNNBIP1, CTSA, CTSG, CTSH, CTSK, CTSW, CUX2, CXCL10, CXCL12, CXCR3, CXorf65, CYB561A3, CYB561D2, CYB5A, CYB5R3, CYBRD1, CYP27A1, CYP2R1, CYP4F2, CYP4F22, CYP4F3, CYP4F8, CYSRT1, CYTH4, CYTIP, DAAM2, DACT3, DCAF1, DCANP1, DCHS1, DCN, DCT, DCTD, DCXR, DDB2, DDIT4L, DEGS2, DENND1C, DENND3, DENND5B, DGAT2, DGAT2L6, DGCR6L, DHCR7, DIPK1B, DISC1, DKK2, DLK2, DLX6, DMKN, DNAH8, DNAJB5, DOCK10, DOCK2, DOCK9, DOK1, DOK2, DPP7, DPT, DPYSL3, DRAM1, DUOX1, DUOXA1, EBF1, ECHDC2, ECI1, ECM1, EEF1A1, EEF2, EFCC1, EGFL7, EGLN3, EI24, EIF4H, ELFN2, ELMO1, ELN, ELOVL1, ELOVL5, EMB, EMID1, EMILIN1, ENG, ENHO, ENPP1, ENPP3, EPB41L3, ERCC1, ERN2, ESR1, ESRRA, EXOC3L4, F10, F13A1, F7, FABP3, FADS2, FADS6, FAHD1, FAM107A, FAM171A1, FAM180B, FAM181B, FAM20A, FAM78B, FASN, FAT4, FAXDC2, FBLN1, FBLN2, FBLN5, FCER1A, FCGBP, FCGR2A, FCGRT, FCN1, FCRLA, FDFT1, FERMT3, FEZ1, FGD2, FGD3, FGD5, FGFBP3, FGR, FHIP2A, FHOD1, FILIP1, FKBP11, FKBP7, FLI1, FLNC, FLT3, FLT3LG, FMNL1, FMOD, FNDC5, FOXL2, FOXL2NB, FPGS, FPR3, FREM1, FST, FSTL1, FTL, FUCA1, FUOM, FXYD1, FXYD5, GAA, GADD45G, GAL, GALC, GALNT16, GATA2, GDA, GFI1, GGT5, GGT6, GGTA1, GIMAP2, GIMAP4, GIMAP7, GJD3, GK5, GLDC, GLIPR1, GLIPR2, GLRX, GLYCTK, GMFG, GNPAT, GP1BB, GPLD1, GPR143, GPR160, GPR18, GPR183, GPR68, GPSM3, GPT, GPX1, GPX2, GRN, GSTK1, GUSB, H3-3B, HAAO, HACL1, HBZ, HCK, HCLS1, HCST, HDC, HEY2, HGF, HHATL, HIBADH, HILPDA, HLA-A, HLA-DMA, HLA-DMB, HLA-DOA, HLA-DPA1, HLA-DPB1, HLA-DQA1, HLA-DRB1, HLA-DRB3, HLA-DRB4, HLA-E, HLA-F, HLA-G, HOXD1, HOXD9, HRC, HS3ST2, HSD11B1, HSD17B11, HSH2D, HSPG2, HYCC1, HYKK, ICAM1, ICAM2, ICAM3, ICAM4, IFFO1, IFI30, IFITM1, IFITM2, IFITM3, IGDCC4, IGFBP4, IGSF10, IGSF22, IKZF1, IL10RA, IL11RA, IL13RA1, IL15, IL15RA, IL16, IL17RC, IL18R1, IL1R1, IL27RA, IL2RB, IL2RG, IL32, IL3RA, IL4I1, IMPA2, IRAK3, IRF1, IRF4, IRF8, IRF9, IRX6, ISG15, ISLR, ISOC2, ITGA7, ITGAL, ITGAM, ITGAX, ITGB7, ITIH4, ITIH5, ITM2C, ITPKA, ITPR1, IYD, IZUMO4, JAK3, JAML, JCAD, JCHAIN, KANK2, KAZALD1, KBTBD11, KCNA3, KCND3, KCNIP3, KCNJ18, KCNJ8, KCNMA1, KCNN2, KCP, KCTD12, KDR, KIAA1549L, KIAA2013, KIF17, KIF1A, KIF21B, KIT, KLHL6, KLK11, KLK8, KPRP, KRT15, KRT2, L1CAM, LAMA4, LAMB1, LAMB2, LAMC1, LAPTM5, LASP1NB, LAT2, LATS2, LCE2A, LCE2B, LCE2C, LCE2D, LCE3B, LCE4A, LCK, LCP1, LCP2, LDB2, LDHD, LDLRAD2, LGALS9, LGALS9C, LGI3, LGI4, LGR6, LHPP, LIFR, LILRA4, LILRB2, LILRB3, LIMD2, LONRF3, LOX, LPXN, LRFN4, LRP1, LRRC17, LRRC25, LRRC8C, LSAMP, LSP1, LST1, LY6E, LY6G5B, LY75, LYL1, LYN, LYNX1-SLURP2, MAGEA11, MAGEL2, MAL2, MAML3, MAN2A2, MAN2B1, MAOB, MAP3K12, MAP3K8, MAP4K1, MAPDA, MAPK8IP2, MAPT, MCOLN3, ME3, MECR, MEI1, MEOX1, MFAP4, MFNG, MFSD12, MGAT1, MGAT3, MGST3, MICA, MICALL2, MICB, MICOS10-NBL1, MILR1, MISO1, MMP19, MMP23B, MN1, MNDA, MOCS1, MOGAT1, MOXD1, MPC2, MPEG1, MPPED1, MR1, MRC1, MRGPRF, MS4A2, MSRB1, MST1R, MT-ATP8, MT-CO3, MT-ND1, MT-ND2, MT-ND4, MVB12B, MVK, MXRA8, MYBPC3, MYL3, MYLK, MYO15B, MYO1F, MYO1G, MYOM1, MYOZ3, NAGLU, NAGPA, NAPSA, NAV3, NCCRP1, NCF1, NCF2, NCF4, NCKAP1L, NDUFB9, NDUFC2, NEUROD2, NFATC4, NFE2, NGEF, NHSL3, NICOL1, NID2, NINJ2, NLGN1, NLRP1, NLRP3, NME5, NMT2, NMUR1, NOP53, NPFFR2, NPIPA1, NPIPB15, NPIPB5, NPY, NR1H3, NR2F1, NRG4, NRTN, NRXN2, NSUN7, NTAN1, NTNG2, NXPE3, OAS1, OGN, OLFM1, OLFML1, OLFML2A, OLFML3, OLIG1, OLIG3, OPLAH, OS9, OSBP, OSBP2, OSR1, OSR2, OTUD7A, OTULINL, OVGP1, OXA1L, OXER1, P2RX1, P2RX4, P2RX7, P2RY13, P2RY14, P3H1, P3H3, PACSIN1, PAGE2, PAGE2B, PAM, PARP9, PARVG, PATL2, PAX1, PAX3, PBX1, PCBD1, PCDHB4, PCK2, PCOLCE, PCP4L1, PCSK2, PDE1A, PDE1B, PDE4A, PDE6A, PDE8B, PDGFRA, PDGFRB, PDHA1, PDIA5, PDXK, PDZD2, PEAR1, PEBP1, PEBP4, PECAM1, PFKP, PGD, PGM1, PGRMC1, PHLDA1, PHOSPHO2, PHYH, PI16, PIDD1, PIK3CD, PIK3CG, PIM2, PITX1, PITX2, PKD1L2, PKLR, PKN1, PLA2G3, PLA2G4C, PLA2G4E, PLAUR, PLCB2, PLEK, PLEKHH2, PLEKHO1, PLEKHO2, PLIN3, PLK5, PLOD3, PLP1, PLPP3, PLPPR2, PLTP, PLVAP, PMFBP1, PML, PMVK, PNMA5, PNMA8B, PNPLA3, PODN, POFUT2, POR, POU2AF1, POU2AF3, POU2F3, PPARA, PPARG, PPARGC1A, PPARGC1B, PPFIA4, PPM1M, PPP1R12B, PRAM1, PRCP, PREX1, PRKD1, PRODH, PRR20B, PRRX1, PRRX2, PRTFDC1, PRXL2A, PSAP, PSAPL1, PSMB10, PSMB8, PSMB9, PTAFR, PTGDS, PTGFR, PTGIR, PTGIS, PTGS1, PTH1R, PTN, PTP4A3, PTPN6, PTPN7, PTPRC, PTPRCAP, PTPRJ, PTPRM, PTPRO, PXMP4, PYGM, QPRT, RAB20, RAB26, RAB29, RAB33A, RAB37, RAB3IL1, RAB42, RAB44, RAC2, RACK1, RASA3, RASAL3, RASGRP1, RASGRP2, RASL11A, RASL12, RBM3, RBM38, RBM44, RBM47, RBMY1B, RBP5, RCAN2, RCBTB1, RCL1, RCN3, REEP6, RELB, REM1, RETSAT, RFX8, RGN, RGS10, RGS18, RGS22, RHEX, RHOH, RHOJ, RIIAD1, RILP, RILPL2, RIN3, RIPOR2, RNASE6, RNASE7, RNF125, RNF41, RPGRIP1, RPL28, RPP30, RPS2, RPS6KA1, RTN4, RUNX1T1, RUNX3, S100A4, S1PR4, SAMM50, SAMSN1, SASH3, SCAMP5, SCAP, SCARA3, SCARF1, SCARF2, SCN7A, SDCBP2, SDHA, SEC14L4, SELENOM, SELENOS, SELP, SELPLG, SEMA3B, SEPTIN1, SEPTIN5, SEPTIN6, SERPINE2, SERPINF1, SERPINF2, SERPING1, SERPINH1, SETD7, SFMBT2, SFRP2, SFTPC, SFXN3, SFXN4, SGCD, SGSH, SH2B3, SH2D1A, SH3KBP1, SHANK3, SHC2, SHC3, SHISAL1, SIDT2, SIGIRR, SIT1, SLA, SLAMF1, SLAMF8, SLC15A3, SLC16A2, SLC16A3, SLC1A2, SLC25A34, SLC25A6, SLC26A3, SLC26A6, SLC27A2, SLC2A10, SLC2A3, SLC2A6, SLC30A2, SLC35A2, SLC3A1, SLC43A1, SLC45A4, SLC4A5, SLC50A1, SLC51A, SLC52A1, SLC6A4, SLC8B1, SLC9A8, SLC9B2, SLFN11, SLIT3, SLITRK4, SMARCD3, SMOC2, SMTNL1, SNAI3, SNED1, SNX20, SNX5, SNX8, SOBP, SORCS1, SORCS3, SOWAHD, SOX7, SP5, SPARC, SPATA6L, SPI1, SPNS3, SPON1, SPTBN1, SPTSSA, SRCIN1, SRD5A2, SREBF1, SRGN, ST3GAL1, ST3GAL5, ST6GAL2, ST6GALNAC4, STAB1, STAG3, STAT3, STAT5A, STEAP3, STH, STK10, STMN2, STOM, STXBP5L, SUN1, SVEP1, SYPL2, TAFA2, TAGAP, TAMALIN, TANC1, TAP1, TAPBP, TBC1D10C, TBC1D2B, TBX18, TCEA3, TCIRG1, TECR, TEX264, TFEB, TGFBI, TGFBR2, TGFBR3, TGM5, THBS4, THEM4, THEM5, TIFAB, TIGIT, TIMD4, TIMP1, TIMP2, TJP3, TKT, TLR1, TLR2, TMBIM6, TMC8, TMEM135, TMEM205, TMEM229B, TMEM253, TMEM254, TMEM255B, TMEM38A, TMEM52, TMEM86A, TMEM89, TMEM8B, TMEM94, TMOD1, TMPRSS5, TNF, TNFAIP2, TNFRSF10B, TNFRSF1B, TNFRSF4, TNFRSF6B, TNFSF13B, TOR4A, TOX, TP73, TPSAB1, TPSD1, TRAF3IP3, TRAT1, TREM2, TREX1, TRIB2, TRIM14, TRIM22, TRIM7, TRPC4AP, TRPM2, TRPV2, TSPAN32, TSPOAP1, TTYH2, TWIST1, TWIST2, TYROBP, UAP1L1, UBA7, UBD, UGT1A6, UGT1A8, UNC93B1, UNKL, VASH2, VAV1, VCAM1, VEGFD, VENTX, VGLL3, VIM, VOPP1, VSIG10, VSTM4, VWA5A, VWCE, VWF, VXN, WDFY4, WDR45, WDR81, WDR91, WFDC5, WIPF1, WNK2, WNT16, WNT3A, WNT4, XBP1, ZAP70, ZBED3, ZBTB47, ZCCHC24, ZDHHC14, ZDHHC9, ZEB1, ZEB2, ZFP36L2, ZFYVE28, ZIC4, ZNF366, ZNF385D, ZNF469, ZNF521, ZNF541, ZNF629, ZNF662, ZNF726, ZNFX1, ZP1

Column: Data_Sheet_2.xlsx-6_DEG_list-Unnamed_18
Caption: a threshold cut off of value log2FC > | 1| and q-value < 0.05 (**Supplementary II-6**)  Click here for additional data file
Genes (1047): ABCA4, ABCD1, ABHD17B, ACOT7, ADAMTS1, ADAMTS7, ADAT2, ADD2, ADGRB1, AFAP1L2, AFDN, AFMID, AGL, AGMAT, AHSG, AIFM3, AK8, AKIRIN2, ALAD, ALDH4A1, ALDH8A1, ALDOB, ALOX5AP, AMBN, AMDHD1, AMMECR1, ANAPC1, ANGPTL7, ANK3, ANOS1, ANP32A, ANP32D, ANXA3, APCDD1L, AQP1, AREG, ARHGAP28, ARHGAP4, ARHGAP42, ARL15, ARL4C, ARL8B, ARMCX2, ARPP19, ARSI, ASCL4, ATG4B, ATMIN, ATP13A2, ATP13A4, ATP6V0E2, ATP6V1C1, ATP6V1D, ATP6V1E2, ATP8A2, ATRNL1, AUNIP, AVL9, B3GAT1, B3GNT5, B3GNT8, B4GALNT2, BAG2, BAG4, BAIAP2L1, BAIAP2L2, BAMBI, BARX2, BASP1, BAZ1A, BCAS1, BEND3, BEST3, BEX4, BFSP1, BLOC1S4, BMP2, BMP4, BMP7, BMP8A, BMPER, BNC1, BNC2, BNIP3, BRAF, BRCA1, BTC, BTG3, C10orf67, C12orf75, C15orf62, C1orf74, C2CD4C, C4orf46, C6orf141, C8orf58, C9orf85, CA2, CAB39L, CABYR, CACNA1C, CACNA1E, CADM2, CALB2, CALCA, CALD1, CALHM4, CAMK2N1, CAPN12, CAPN14, CAPN8, CAPNS2, CARD16, CARMIL1, CASP1, CAST, CASTOR1, CATSPERD, CBLN2, CBS, CCDC34, CCDC85C, CCDC88B, CCHCR1, CCNA2, CCNB1, CCNB2, CCNO, CD164, CD320, CD72, CD82, CDIP1, CDK1, CDKN2AIP, CDKN2B, CDRT15L2, CDS1, CDSN, CECR2, CELF4, CELSR1, CELSR2, CEMIP, CENPK, CENPW, CEP43, CEP55, CERS6, CETN3, CFAP251, CFAP45, CFAP57, CFAP58, CGA, CGREF1, CHAC1, CHAD, CHAT, CHCHD7, CHIA, CHMP4B, CHN2, CHPF, CHRAC1, CHRDL2, CHST2, CIMIP5, CITED1, CITED4, CKS2, CLASP1, CLDN11, CLDN14, CLDN17, CLDN19, CLHC1, CLIC3, CLIC4, CLTB, CMTM7, CMYA5, CNGA1, CNPY4, CNTLN, COBL, COL16A1, COL8A1, COL8A2, COMP, CPLX3, CPT1A, CPXM2, CREB5, CRHR1, CRKL, CRLF1, CRNN, CRYAA, CSDC2, CSPG4, CST1, CST2, CTNNB1, CTNND1, CTNND2, CTPS1, CTSB, CTU1, CTXN1, CUX1, CWH43, CYFIP2, CYP24A1, CYP27B1, CYP39A1, CYRIA, DACH1, DAPL1, DAZ1, DAZ2, DAZL, DCBLD1, DCUN1D1, DEPDC7, DIAPH3, DISP2, DLEC1, DLGAP3, DLX1, DLX2, DLX3, DLX4, DMBT1, DNAAF2, DNAH14, DNAJA1, DNAJB1, DNAJB13, DNAJC18, DNAJC6, DNAJC7, DNAL1, DOCK8, DOK4, DPEP1, DPH3, DRD2, DSC2, DSG3, DSG4, DUSP14, DUSP2, DUSP5, DUSP8, DYNC1I1, DYNLT3, DZIP1, E2F2, EAF1, EDN2, EFHD1, EFNA5, EFR3B, EGF, EGFL6, EGR1, EHD3, EIF2B2, EIF2B4, EIF2S2, EIF3J, EIF4E, EIF4EBP1, EIF5B, ELF5, ELFN1, ELOVL6, ENC1, ENDOD1, ENGASE, ENTPD3, ENTPD7, ENTPD8, EPB41L4A, EPB41L4B, EPGN, EPHA10, EPHB3, ERC1, ERICH4, ERICH5, ESS2, ETNK2, ETV3, EVA1A, EVX1, F11R, FABP4, FABP5, FABP9, FAM107B, FAM151A, FAM178B, FAM241B, FAM43A, FBLIM1, FBXO17, FBXO28, FGF1, FGF18, FGF22, FGF5, FGG, FHDC1, FHL2, FHOD3, FLRT3, FMN1, FMNL3, FNBP1L, FNDC11, FOXE1, FOXI2, FOXN1, FRMPD1, FSD1, FUNDC1, FZD10, FZD3, FZD6, FZD7, FZD8, GABRP, GALNT14, GALNT15, GALNT3, GAS2, GAS2L3, GATA3, GBP3, GCC2, GCLC, GFRA2, GFRA3, GJA1, GJA3, GJB2, GJB6, GLB1L2, GMCL1, GNAI3, GNG4, GOLGA7B, GOLM1, GPATCH2, GPC6, GPR152, GPR161, GPRC5D, GRID1, GSDMB, GTF2A2, GTF2E2, GTF2IRD1, GYG2, H2AC11, H2AC13, H2AX, H2BC18, H3C12, H4C1, H4C13, H4C2, H4C4, HAMP, HAS3, HBS1L, HDIP1, HEG1, HEPH, HERC4, HES2, HES4, HES5, HES6, HHIP, HIF1A, HIF3A, HIP1R, HMGA2, HOMER1, HOOK1, HOPX, HOXA3, HOXC13, HS1BP3, HSBP1L1, HSPA2, HSPA4L, HSPB3, HSPH1, IAPP, ID3, ID4, IFNE, IFRD1, IFTAP, IGFBP2, IGSF9, IL38, IP6K1, IQSEC3, IRX2, ISCA1, ITGB3BP, ITGB6, IVL, IZUMO2, JAG1, JMY, KALRN, KANK3, KCNH3, KCNJ16, KCNK10, KCNK2, KCNQ3, KCTD6, KIAA1671, KIF1B, KIF21A, KIF26A, KIF4A, KIF5C, KLHDC8A, KLK12, KLLN, KRABD3, KRT16, KRT25, KRT26, KRT27, KRT28, KRT31, KRT32, KRT33A, KRT33B, KRT34, KRT35, KRT36, KRT38, KRT39, KRT40, KRT71, KRT72, KRT73, KRT74, KRT75, KRT80, KRT81, KRT82, KRT83, KRT84, KRT85, KRT86, KRTAP1-1, KRTAP1-3, KRTAP1-5, KRTAP10-1, KRTAP10-10, KRTAP10-11, KRTAP10-12, KRTAP10-2, KRTAP10-3, KRTAP10-4, KRTAP10-5, KRTAP10-6, KRTAP10-7, KRTAP10-8, KRTAP10-9, KRTAP11-1, KRTAP12-1, KRTAP12-2, KRTAP12-3, KRTAP12-4, KRTAP13-4, KRTAP16-1, KRTAP17-1, KRTAP19-2, KRTAP19-4, KRTAP19-7, KRTAP2-1, KRTAP2-2, KRTAP2-4, KRTAP20-2, KRTAP23-1, KRTAP24-1, KRTAP26-1, KRTAP3-1, KRTAP3-2, KRTAP3-3, KRTAP4-1, KRTAP4-11, KRTAP4-12, KRTAP4-2, KRTAP4-3, KRTAP4-4, KRTAP4-5, KRTAP4-6, KRTAP4-7, KRTAP4-8, KRTAP4-9, KRTAP5-1, KRTAP5-10, KRTAP5-11, KRTAP5-2, KRTAP5-3, KRTAP5-4, KRTAP5-5, KRTAP5-6, KRTAP5-7, KRTAP5-8, KRTAP5-9, KRTAP9-1, KRTAP9-3, KRTAP9-4, KRTAP9-6, KRTAP9-7, KRTAP9-8, KRTAP9-9, LAMC2, LAMP5, LANCL3, LAP3, LAYN, LCMT1, LDHB, LDOC1, LEF1, LETM2, LGALS1, LGR4, LGR5, LHFPL1, LHX2, LHX3, LIN7A, LINGO1, LINGO2, LIPK, LKAAEAR1, LMNB2, LONRF2, LOXL2, LPAR3, LPCAT2, LPIN3, LRAT, LRATD1, LRATD2, LRP2, LRRC15, LRRC4, LSM14B, LSMEM1, LTBP2, LTK, LY6G6D, LYG2, LYPD5, LYPD6, LYPD6B, LYVE1, LZTS1, MAGEA6, MAGED4B, MAGI1, MAP3K20, MAP3K5, MAP7, MARCHF3, MARCKSL1, MARK2, MARVELD3, MATCAP1, MCC, MDFI, MED21, MED22, MEMO1, MEST, METAP2, MEX3A, MFSD2A, MFSD6L, MGARP, MGAT5, MICAL2, MICAL3, MIER3, MITF, MLLT11, MME, MON1B, MOSPD1, MPIG6B, MPPED2, MRC2, MREG, MRGPRG, MSI2, MSX1, MSX2, MT1B, MT1G, MT1H, MT4, MTCL1, MTHFSD, MTSS1, MTURN, MTUS1, MUC5B, MYCN, MYH14, MYMK, MYO1B, MYPN, NALCN, NALF2, NAV2, NCKAP5L, NEFH, NEK4, NELL2, NETO2, NEU2, NFIC, NFIL3, NKAIN3, NME7, NRAP, NRARP, NRAS, NRBF2, NRG1, NRP2, NSG1, NSMCE4A, NT5DC2, NTN4, NTRK2, OBSCN, ODC1, OMA1, ORC6, OTOP2, OVOL1, OXCT2, OXGR1, OXR1, PADI1, PADI3, PADI6, PALMD, PANX1, PARM1, PCDH11Y, PCDH7, PCDH8, PCSK1, PCSK6, PDCD4, PDE4DIP, PDGFC, PDLIM4, PDLIM7, PDZRN3, PEG3, PFN2, PHACTR1, PHF21B, PHGDH, PHGR1, PHKA2, PHLDA2, PIEZO1, PIGF, PIRT, PITHD1, PKP1, PLA2G2E, PLA2G4A, PLB1, PLCD1, PLEKHG1, PLEKHG4B, PLK3, PLOD2, PLXNA2, POLR2F, POLR3G, POMC, POU4F1, PPFIA1, PPFIBP2, PPIG, PPME1, PPP1R14A, PPP1R1C, PPP1R2, PPP1R3C, PPP2R1B, PRB4, PRC1, PRELID3A, PREP, PRICKLE1, PRIMA1, PRLHR, PROB1, PROC, PROCR, PRPF4, PRR7, PRR9, PRRG4, PRSS53, PSD, PSD4, PSMC1, PSORS1C2, PSRC1, PTAFR, PTGFRN, PTH2, PTP4A1, PTPN14, PTPRT, PTRH1, PWWP3B, PXDN, PYGL, QSER1, RAB18, RACGAP1, RAD50, RAI14, RAMP1, RASAL2, RASSF9, RAVER1, RBMX, RDM1, RELL1, RELT, RERG, RFLNB, RGMA, RGPD5, RHCG, RIDA, RIMS2, RIMS3, RMND5A, RNF145, RNF152, RNF182, RNF19B, RNF222, RNF224, RNF32, RNF39, RNF8, RNFT1, RNPEP, ROM1, ROPN1, RPL39L, RPTN, RRAS2, RSPH1, RTKN2, RUNDC3A, RYR3, S100A1, S100A16, S100A2, S100A3, S100P, S1PR3, SACK1G, SAMD11, SAMD12, SAMD5, SAMD8, SANBR, SASH1, SCARF2, SCD5, SCGB3A2, SCLY, SCRG1, SDC1, SEC14L2, SELENBP1, SEMA4F, SERF1A, SERINC2, SERPINA1, SERPINA3, SERPINB13, SERPINB5, SERPINC1, SESN3, SFN, SGK3, SGO1, SH3BP4, SH3GL3, SHB, SHE, SHF, SHISA2, SHISA3, SHISA5, SIGLEC10, SIKE1, SINHCAF, SIPA1L3, SKA2, SKA3, SKIL, SKP1, SLC16A6, SLC16A9, SLC1A6, SLC20A1, SLC20A2, SLC22A16, SLC22A23, SLC22A31, SLC27A6, SLC30A3, SLC35F3, SLC38A3, SLC39A10, SLC39A8, SLC3A2, SLC40A1, SLC44A1, SLC46A1, SLC49A4, SLC4A1, SLC4A3, SLC5A10, SLC5A3, SLC5A8, SLC7A1, SLC7A11, SLC7A5, SLC7A8, SLCO3A1, SLFNL1, SLN, SLPI, SMAD6, SMAD7, SMC4, SMCO4, SMCP, SMOC1, SMPDL3B, SMTNL2, SNCAIP, SOHLH2, SORBS1, SORCS2, SORCS3, SORL1, SOSTDC1, SP6, SP8, SPA17, SPATA22, SPECC1, SPIN2B, SPIN4, SPINK13, SPINK7, SPOCK1, SPSB1, SPTLC3, SST, SSTR1, SSTR2, SSX2IP, STARD4, STIM2, STK31, STK39, STMN1, STON1, STOX1, STX19, STYXL1, SUFU, SUGT1, SULF2, SUV39H2, SVIP, SYNGR4, SYT7, SYTL2, TAF9B, TARP, TARS1, TAS1R3, TBX1, TCEAL7, TCF7, TCHH, TCHHL1, TCP11L1, TCP11L2, TDRD10, TEKT2, TENM2, TENT5B, TESC, TGFB2, TGM3, TGM6, TH, THAP3, THAP8, THBS1, THBS2, THRB, THSD4, TIAM1, TIAM2, TLCD5, TLE1, TM4SF1, TM4SF19, TMC7, TMCC2, TMEM130, TMEM132A, TMEM164, TMEM217, TMEM59L, TMSB15A, TMTC1, TNC, TNFRSF11B, TNFRSF12A, TNIK, TNN, TNRC18, TP53I3, TP63, TPM1, TPP1, TPRA1, TPST2, TPTE, TREM1, TRIM15, TRIM31, TRIM39, TRIM59, TRIM6, TRIM9, TRIP11, TRNP1, TRPM6, TRPS1, TRPV6, TRUB1, TSC22D2, TSPYL5, TUBB2A, TUBB3, TUBB8, TUSC3, TXNRD1, UBE2C, UBE2D1, UBE2H, UBFD1, UCK2, UCP2, UCP3, USH1G, USP38, USP6NL, VDR, VGF, VSIG8, VSNL1, VTCN1, WBP1, WDR62, WEE1, WFIKKN1, WIPI1, WLS, WNK4, WNT10B, WNT11, WNT2B, WNT3, WNT5A, WTIP, XK, YWHAQ, ZAR1, ZDHHC12, ZFP36L1, ZFTA, ZFTRAF1, ZNF185, ZNF285, ZNF322, ZNF365, ZNF397, ZNF404, ZNF442, ZNF528, ZNF544, ZNF562, ZNF610, ZNF618, ZNF664, ZNF667, ZNF697, ZNF703, ZNF768, ZNF793, ZNF880, ZNRF2, ZPR1, ZSCAN12, ZWINT
